Paper: PMC13561957
Gene lists read by software from the paper's tables and supplementary files (Rummagene). Names were converted to human gene symbols, whatever the organism studied; row order is not kept.

Column: mmc1.docx-2-Abbreviations_of_target_genes
Genes (31): BMI1 CASP1 BAX EPCAM SLC38A3 CHGA CLDN3 SLC15A2 TJP1 SLC1A1 SLC2A2 SLC2A1 SLC15A1 SLC7A1 MYC MUC2 SLC7A4 SLC38A4 SLC7A9 SLC6A19 BCL2 SLC38A1 TCF4 SPDEF CLDN2 SLC5A1 LGR5 SI SLC3A1 KLF4 SLC36A1
